Paper: PMC13533663
Source: Rummagene, which extracts columns of genes from supplementary tables. Genes are given as human symbols even where the study used another organism, and not in the table's order.

Column: v1.xml-Table_3-Gene_symbol
Genes (6): GAS6, IGF1R, IL6R, INSL6, PDGFRB, VEGFA
